Paper: PMC12805146
Gene lists read by software from the paper's tables and supplementary files (Rummagene). Names were converted to human gene symbols, whatever the organism studied; row order is not kept.

Column: wjmh-44-106-s005.xls-wjmh-43-e8-s005-ID
Genes (103): SHMT1, SERPINA3, TCN2, MTHFS, APOB, MTR, ICAM1, MAT1A, GART, IL6, CTH, IL2, CRP, SLC19A1, ALPG, FOLR3, SERPINE1, INSR, CBS, CREB1, PLG, MTHFD1, ALB, FPGS, PTS, CYP2E1, GCH1, NFKB1, PNPLA8, MTRR, GGH, ADH5, ALPP, FOLR1, RFK, CCL2, FOLR2, MTHFR, HLA-DQB1, ALPL, MTHFD1L, GPX2, FGB, NFKB2, QDPR, RELA, SAA2, TP53, AMN, SLC46A1, ALDH1L1, SOD2, MTHFD2L, MTHFD2, FTCD, SPTBN1, SAA1, IL4, CEBPB, SCARB1, F7, SLC25A32, HBA1, ALDH1L2, ABCA1, MPO, ALDH1A1, FGG, HLA-DQA1, FGA, APOA1, SOD1, PLAT, CSF1, LDLR, GPX1, GPX6, AHCY, TNF, SHMT2, CUBN, SAA4, HBB, DHFR, IL1B, TYMS, SOD3, GPX3, FLAD1, F2, MTFMT, GPX4, ZNF699, INS, IZUMO1R, AMT, ALPI, IFNG, OTUD5, CAT, ATIC, SPR, DHFR2
